Paper: PMC8610080
Gene lists read by software from the paper's tables and supplementary files (Rummagene). Names were converted to human gene symbols, whatever the organism studied; row order is not kept.

Column: v1.xml-Table_1-Synthetic_lethal_interactions
Genes (7): KRAS MYC MTAP BRCA1 VHL ATM PTEN

Column: v1.xml-Table_1-Mutually_exclusive_patterns_shown_in_cancer_genetic_database
Genes (7): PLK1 PRMT5 PARP1 PLK4 BRD4 CDK1 MTOR
